Paper: PMC4617958
Gene lists read by software from the paper's tables and supplementary files (Rummagene). Names were converted to human gene symbols, whatever the organism studied; row order is not kept.

Column: supp_gr.193342.115_TableS5.xls-Association_results-Gene_Symbol
Caption: Supplemental Material
Genes (593): NPM2 TRAPPC12 RALB NQO2 NUS1 OSBPL11 LRRFIP1 SNRPG SLC39A1 HMGN4 DDX20 RIGI GGNBP2 G6PC3 TUFM COL4A4 KHNYN DDX10 SLC8B1 ASNS MRPL51 ZNF493 SDHAF3 SLC25A6 VILL AGL PRELID1 ASH2L CCDC25 SLC7A5 USP37 ZNF232 RASGRP3 HNRNPA1 ACSL3 HACD2 ELP4 RECQL LRBA MALSU1 SERPINB10 ACAT1 PDLIM2 SOAT1 DRC4 SLF1 AZIN1 C11orf68 PRKAB1 EXT1 ATP5MC1 ATP2B1 IMMP1L ZBTB9 ZUP1 SEPTIN10 TRIP10 NELFA PSMD1 GPR107 TDRKH FILIP1L MAPK6 POP4 CISD2 SERP1 ZNF559 ELMOD3 ZNF444 ZNF443 MRRF GEMIN8 THADA SH2D3C RCCD1 QNG1 ACTR3B ICAM2 PAPSS1 MDM2 ST8SIA4 SOD1 PITHD1 BEND4 SMPD4 PPP1R15A ASCC3 KLHL24 CARHSP1 RPS25 ENDOD1 INPP5K GNG11 MAP2K2 MANF SLC39A8 AFG2B CHPT1 FDXR UBP1 NARS1 MTERF4 RBM25 PLAA USF1 RCSD1 KIF16B ZDHHC6 ZNF215 PAIP2 ODC1 MAN2A2 AKAP11 EXO5 EPM2A WAPL TAP2 SLC25A30 TP53RK GALNT18 GCA ANKLE2 NVL PHLDB3 PARP11 SLC8A3 SCAND3 ZCCHC3 TMEM260 VPS13A ERCC1 GOPC ZNF749 SLC16A13 TFPI2 ZNF773 TLR1 WASL SRRM1 PEX11A TESK2 SREK1IP1 METTL1 RPL28 SUPT7L VPS50 ZNF836 ENTPD4 LRRC58 ABCB1 DPP8 IFT81 MPC1 CLEC2B TTC32 STAT1 HIBADH B3GALNT1 TIMM10 LGALS3 ZKSCAN2 LENG8 NIPSNAP1 HAAO RMI2 BTG1 CENPM ERH SNN RRM2 SNX16 SPOP ZFYVE19 COPS8 APLP2 CEP104 MRE11 CENPK TBCE BATF3 SAMD4B RAMAC PTPN9 PSMB1 TMEM242 PIEZO1 ACP5 CAND1 MAN2B2 ATP8A1 RPF2 JOSD1 APOM COX7A2L PDZD8 ARHGEF39 SPSB3 CCM2 IQGAP2 VPS45 RPS9 LXN CENPL ZNF724 ZNF800 MYO1D SFT2D1 SRC RSU1 SLC35H1 ENTPD5 IST1 BCL2L12 EIF3F RIF1 TST GTF2H2C LIG4 MRPS18C LY86 CBX5 RINL PLD3 INTS10 CDK5RAP2 METTL13 SERGEF FBXL17 DNAJC2 PXK CNPPD1 SERPINH1 SP3 R3HDM2 MEN1 DIS3 KPNA2 NCBP1 ALG6 APOBEC3D ITGB8 CAPN15 SEC63 PIGN ARHGEF11 HCAR3 ZNF680 BAG4 ASAH1 MED17 IFITM3 SCYL2 CPTP PDCL3 SLC35B3 NDUFA2 KIAA1191 COX15 NDUFAF3 PYROXD1 PUS10 GHITM IREB2 TMX4 LYPLA1 ZNF266 HDDC2 PPP1R2 H1-10 FAABTP H2AX ZNF525 MRPS11 FICD POGLUT2 TIGD1 POMT2 KLHL23 ODF2L DCLRE1A RAE1 PES1 MGAT5 CYP2U1 CCT5 IQGAP1 NLRP7 LRRC23 DUS3L PSMB4 MAP3K9 DOHH SGMS1 BRD2 SANBR LASP1 ALKBH7 ZNF23 TEC RASGRP2 HLA-DQB1 NTAN1 TRIB3 TAGAP SCAND1 LAMC1 UGT2B17 CAVIN1 ZNF333 CMTR1 NCKAP5L IDH3A SLC61A1 RTTN CRCP ALKBH3 PSAT1 THG1L P4HB ZNF654 ZNF814 UBE3C TYW2 ZNF100 SLC10A3 APMAP PIGM PGM3 TECR SEMA6A MAGEF1 ORC5 GRPR HYLS1 MRM1 AP1M1 ZNF451 CIB1 RPP38 RPL14 ZNF132 LIPA UPB1 NDUFB1 GRK5 PEX26 APIP TMEM14C L3HYPDH TEN1 MRPS2 HNRNPK SULF2 POLR2K RAB5C FUOM H3-3B SKP1 LHPP AP3S2 BPHL GSDME CTSS SLC35C1 STIM1 EMB NOA1 EIF1AX SEC23B TBC1D1 ZYG11B POLR2E ZFP90 ZNF829 ZNF107 VEGFA MAP1LC3B KLHL21 TMTC2 PHC2 C12orf75 PYURF ERO1B TMEM64 ZGRF1 GNG7 CCR6 MTMR3 BROX PLEKHF1 MAPK7 FBXO43 FBXO7 MT1X ZNF561 ATG16L1 TTLL4 SPPL2A BIN3 BCLAF1 THEM6 RACK1 FGD6 UBC ID2 XRRA1 RIT1 ZFP82 ZNF765 RALA BLVRA TOM1L1 ZNF256 DPYSL2 ENTPD6 RAP1B CDYL TCP11L2 FLYWCH1 SLC60A2 HNRNPF TMEM143 FAM227B PDHX CEP164 GAPDH ALG10B PRIMPOL CALR TCF19 KPTN ATP5PB SLC30A5 VPS16 GPSM2 TMEM87B SLC22A5 RPS13 RFC1 ERC1 CAPZA2 TRMT10B SAMM50 CLK1 ADAM17 PIK3CA STK33 DIP2A TRIM6-TRIM34 GMFB JAGN1 M6PR ZNF845 ARHGAP6 GUCY1A1 ESF1 ALAD KLHDC2 COX6B1 MCM10 VANGL1 ACTR8 NEDD4L MPV17 TRAF3 MAPKAPK3 BIN1 AGMAT LRR1 STX6 CDK5RAP3 TNFSF14 RNF8 MAZ AKAP1 PELI1 LUZP1 ZNF175 SLC15A3 TGS1 HINT1 ZNF28 SOCS2 ADIPOR1 PSMB10 TFCP2 PARD3 RPS26 CD70 CDC25C ACP1 HPS1 PSMD14 RFXANK DCAF4 ASRGL1 LAMP1 GID4 TBP NICOL1 PRKX ATAD1 MBOAT7 GALNT1 PACSIN2 NET1 SLU7 SLC6A4 PSTPIP2 SLAMF1 HLA-DQA2 GTF3C2 D2HGDH STING1 TRIM66 RAN FLCN CAB39 VNN2 DDX1 NSUN3 GTF3C6 MAD2L1BP ZNF41 BBS2 OFD1 ZFPM1 KLHL8 ARF3 ZNF565 PARD6B NUDT12 DHX58 DYNC2I1 CLOCK RPL9 UBE2R2 GTF2A2 ZNF623 UNC50 EIF4E2 TIMM13 AGTPBP1 PPP4R3B TMBIM4 COG1 IL12RB1 COA1 CCNA2 PDK3 ATF2 WDR77 BNIP2 STARD13 OXTR ANXA5 METAP1D FKBP11 KHK TXNL4B TMEM115 C15orf61 NAF1 BZW1 RECQL5 CYB5R3 ZNF652 SMIM3 CSNK1G2 APH1B HDGFL2 C2CD3 SIRAL1 UQCC6 KIF22 UPP1 ARID3B ALDH9A1 UNC13D TUBGCP5 CAT RPLP1 SLC25A19 TTLL1 PDCD6IP UBFD1 ZFAND2A SPDL1 ZBP1 SMARCE1 TRMT10C ALG12 SPA17
